Paper: PMC11739134
Gene lists read by software from the paper's tables and supplementary files (Rummagene). Names were converted to human gene symbols, whatever the organism studied; row order is not kept.

Column: Table1.xlsx-Sheet1-TP53
Genes (107): ACTG2, AGER, AKT1, AKT3, ANXA2, APC, ARPP19, ATG12, ATG14, ATG3, BCL2, BCL2L1, BGN, CAPRIN2, CCND2, CD44, CDC42, CDK1, CDK6, CREB5, DLK1, DNMT3A, E2F3, E2F7, ELAVL1, EPHA3, EZH1, EZH2, FGF13, FGFR1, FLT1, FMNL2, FOS, GALNT3, GDNF, GNG10, GRN, HDGF, HIF1A, HK1, HMGB1, IGF2BP2, ILK, IRS1, KDM2A, KDR, KHDRBS1, KIF3B, KRAS, MAPK1, MCAT, MET, MTA1, MYC, MYCBP, MYO6, NACC1, NDRG2, NF2, NOTCH1, NUCLEOLIN, PAK3, PARD3, PCBP2, PDCD1, PEG10, PIAS3, PIK3CA, PIWIL1, POU5F1B, PPP1R1B, PRRX1, PTEN, RAB14, RAP2A, RAP2C, RHEB, RHOA, RIN1, ROR1, S100A11, SEMA4D, SH2B1, SH3GLB1, SIRT1, SMAD4, SMAD7, SNAI2, SOCS2, SOCS3, SOX4, SOX5, SPTBN2, STAT3, TAOK2, TCF7L2, TNFAIP3, TP53INP1, TRIM24, TRIM65, TWIST1, VEGFA, VIM, WWC3, YAP1, ZEB1, ZEB2

Column: Table2.xlsx-Sheet1-Unnamed_1
Genes (30): AKT1, AKT3, BCL2L1, CCND2, CD44, CDC42, CDK1, CDK6, EZH2, FGFR1, FOS, HIF1A, KDR, KRAS, MAPK1, MET, MYC, NOTCH1, PIK3CA, PTEN, RHOA, SIRT1, SMAD4, SNAI2, STAT3, TP53, TWIST1, VEGFA, ZEB1, ZEB2

Column: Table3.xlsx-Sheet1-EZH2
Genes (12): FOS, HIF1A, IRS1, KRAS, MET, MYC, NOTCH1, PTEN, RHOA, STAT3, TP53, ZEB2
